Paper: PMC8038991
Gene lists read by software from the paper's tables and supplementary files (Rummagene). Names were converted to human gene symbols, whatever the organism studied; row order is not kept.

Column: 18_2021_Article_3805.nxml--Gene_symbol
Caption: and oxidized Cys as well as direct Nt-Arg after cleavage of their signal peptides [2**1**]  Arginylated ER protein candidatesCALRSERPINH1CLUFKBP10PROX4HSP90B1HSPA5OCOLGALS3BPFBLN1
Genes (8): CALR CLU FBLN1 FKBP10 HSP90B1 HSPA5 LGALS3BP SERPINH1
